Paper: PMC4829808
Gene lists read by software from the paper's tables and supplementary files (Rummagene). Names were converted to human gene symbols, whatever the organism studied; row order is not kept.

Column: CEJI-41-26263.nxml--Genetic; CEJI-41-26263.nxml--Genetic_defect
Caption: Immunological data were showed in **Table 2**  Immunological and genetic data of patientsT–B–CIDsADAPNPunknownartemisRAG1XLFJAK3T–B+ CIDsZAP70IL2RDDOCK8MAGT1
Genes (8): JAK3, RAG1, PNP, ZAP70, DOCK8, ADA, MAGT1, NHEJ1
